Paper: PMC10806220
Gene lists read by software from the paper's tables and supplementary files (Rummagene). Names were converted to human gene symbols, whatever the organism studied; row order is not kept.

Column: 10549_2023_Article_7170.nxml-Table_1-Gene
Genes (6): ABCB1, ABCC1, ABCC10, ABCC5, ABCF2, ABCG2
